Paper: PMC4672506
Source: Rummagene, which extracts columns of genes from supplementary tables. Genes are given as human symbols even where the study used another organism, and not in the table's order.

Column: 13071_2015_1231_MOESM1_ESM.xlsx-S1_H_contortus_kinome-Unnamed_8
Genes (53): MAP3K4, CDK9, CDK10, PRKCD, ATR, NEK10, SIK2, SPG21, DYRK1A, MAPK3, CDK12, RIOK2, MSN, PLK1, PRKCA, ILK, BMP2K, CDK7, TRRAP, CDK8, MAP2K3, SIK1, CHEK1, NEK6, SMG1, EEF2K, MAP3K2, MAP2K4, EDNRA, MAPK15, CDK5, MAPK8, ATP7A, MAP2K1, KSR1, SNRK, ATM, MYT1, MARK1, CDK4, NEK8, MAP3K13, RIOK1, MELK, NIM1K, SLK, MAP4K5, MAK, ZHX2, PRKCI, DAPK1, DYRK2, MTOR
